Paper: PMC6345990
Source: Rummagene, which extracts columns of genes from supplementary tables. Genes are given as human symbols even where the study used another organism, and not in the table's order.

Column: 41467_2018_8262_MOESM4_ESM.xlsx-Sheet1-gene_symbol
Caption: calling and quality control, we analyzed the exomes of 442 independent ID patients (Tables **1**)  Supplementary Data 1
Genes (814): NEU1 SLC25A20 COG1 HDAC4 COL4A2 IDS WWOX PEX14 PURA CEP63 PAX6 GRIA3 PNKP ZIC2 ABCB7 AP1S2 ALMS1 CHAMP1 ARX SIX3 NF1 RMND1 GABRA1 RAI1 PLCB1 MED13L CRB2 EXOSC3 TRAIP NGLY1 EIF2AK3 CHMP1A ETFB DARS2 GORAB ALG6 HYLS1 ATP7A MCPH1 TUBB2B PUF60 GALT PC ZBTB18 FGFR1 CSTB GALNS PCCB OTC SMC1A WNT4 YY1 TSEN54 COQ8A TMEM237 AGPS CCDC8 RARB SMARCE1 DEAF1 PEX6 ZBTB20 ANKH IFIH1 CYP2U1 KDM6A STX1B RAB3GAP1 ATP6V1B2 LRP2 NIPBL SLC22A5 UQCRQ ATM HMGCL GMPPA MAOA CD96 PLP1 CTC1 ASPA TSEN2 SMAD4 BRWD3 GNAS TRIM32 TK2 SC5D AP4B1 TUBB4A NAA10 GLDC AR BRAF PEX7 GRIN2A HDAC8 MANBA CLN8 HYCC1 TACO1 CEP83 GNPAT PIGV WDPCP COA8 MASP1 SLC25A22 RNASEH2C CPAP RAB39B POLG TBCE PTCHD1 ALG9 TRIM37 KANSL1 PLA2G6 GCDH PIGO LIG4 VLDLR CNOT3 NDUFAF2 MYCN IL1RAPL1 KMT2D ETFA MED12 BCAP31 TUBGCP4 TRIP4 SURF1 SMARCA2 WDR45 NDUFS1 MLYCD PIGA PTPN11 ACO2 EFTUD2 FMR1 CTNNB1 PRMT7 AUH SACS WDR73 SUCLG1 KCNJ10 HACE1 ZMYND11 ADAR TANGO2 PSAP BTD RAD51C ALDH5A1 COQ4 NDE1 CCND2 FAR1 CHRNA4 ALDH18A1 GPSM2 KPTN RNASEH2A KCNQ2 TSEN15 NANS PTDSS1 SLC39A8 IDUA LRPPRC COG5 FLNA TUSC3 COASY SNX14 TINF2 ETFDH ARG1 SCYL1 MGP B3GALNT2 HADHA DEPDC5 POGZ UBE3A DDOST PAK3 SMPD1 ATP13A2 PLK4 CLN5 SOX2 ZEB2 RERE CACNA1D ABCD1 MAB21L2 POMGNT1 MAGEL2 FRRS1L ADSL CDK5RAP2 LAMB1 CNTNAP2 MLC1 ADNP SPR NPC1 SIL1 RPS6KA3 DDHD2 HPRT1 GSPT2 MTR DOLK EIF2S3 ARSL EP300 COX6B1 PIGL PDE10A PCCA SNAP29 PIGG FOLR1 SPG11 SMO VPS13B AIFM1 CC2D2A SLC25A19 KIF7 PPP1CB RAD51 CHD7 CHD2 SLC35A2 NDUFA1 AKT3 CERT1 BCL11A BCKDHB ARID1A CDKL5 UMPS TSPAN7 PAFAH1B1 PCBD1 NDUFS8 ALG12 FLVCR1 PTS MED17 RAB18 CRPPA SMOC1 NFU1 ACADM GRIK2 TTC8 FAH HPD LAMA1 ALS2 TMEM70 ACOX1 GFAP RTEL1 AASS ERCC6L2 PEX10 MMAA BCKDHA TSHB SETBP1 GNAO1 KCTD7 PIGN DYM CSNK2A1 SZT2 ASXL3 MPDU1 SLC46A1 PIGT SCO2 AIMP1 TH NRXN1 NFIX CHRNB2 TRMT10C C2CD3 NUBPL DDHD1 RAPSN MRE11 EPG5 HUWE1 FTSJ1 NLGN3 CA8 FLAD1 NKX2-1 GRM1 MAP2K2 SYN1 TCF4 DHFR CTSD SAMHD1 CBS SHH ZDHHC9 SCN1B HCN1 ESCO2 SLC9A6 UQCRB ETHE1 CTDP1 ALG1 SOX11 TUBB2A RAB23 VRK1 ELAC2 ATRX TPP1 FAM20C SRCAP MSL3 DOCK7 PCGF2 MKS1 IVD PSAT1 CPS1 ATR DPM3 TCTN1 PEX16 TSC1 FH KIF11 NRAS AGA CHD4 SLC4A4 GUSB POMT1 RAB3GAP2 POLR3A ANKRD11 ZFYVE26 COX15 PDSS2 PEX19 SKI TCN2 NSUN2 CDC45 LARGE1 PQBP1 USP18 PREPL PEX26 SLC19A3 TREX1 NDUFV1 BBS10 DAG1 DHCR24 KCNC3 DLD PGAP3 EEF1A2 RNASET2 MMP21 BRPF1 PPT1 FKTN TUBA8 CEP290 CLN3 SCN8A ARSB COG7 ARSA HEXB ERCC6 SYNGAP1 SLC6A3 PRKD1 PPM1D CREBBP PDHA1 DYNC1H1 JAM3 NLRP5 UNC80 NPC2 GNS GNB1 GDI1 KCNT1 ABCD4 MECP2 HIBCH TBL1XR1 GCH1 BBS12 DPM1 KIF2A ALG3 HESX1 POMGNT2 RIN2 CA2 LONP1 NRXN2 ACTG1 CTCF RBM10 AFF4 RAX CCBE1 SRPX2 ERCC5 TCF20 IQSEC2 CUL7 ERCC1 MCCC1 MTTP VMA22 UBE3B MOGS SGSH LARP7 SHANK2 PEX5 XRCC4 OBSL1 SCN2A CDT1 ARL6 TBC1D24 RPGRIP1L IFT172 BBS2 ST3GAL5 ALG11 BRAT1 LINS1 PTF1A GLB1 CLN6 ALG2 UBR1 UPF3B FOXP1 CISD2 IRX5 SLC13A5 INPP5E GJC2 TUBB NSD1 MTRFR KCNJ6 TMEM67 BUB1B AP4M1 NDP GM2A ROGDI SDHA PEPD MAP2K1 PHOX2B PHF8 SCN1A MEF2C CLP1 SMS DHTKD1 COX10 NONO BBS5 WAC GTPBP3 FOXP3 ATIC SLC6A5 HNRNPU PHF21A SETD5 BBS7 FOXG1 FLVCR2 AFG3L2 PACS1 CNKSR2 DDX3X OFD1 CCDC22 PEX3 FKRP MID1 TUBB3 THRA PIK3R2 TWIST1 ACTB PHGDH AP4E1 RRAS SRD5A3 KMT2A YAP1 MMADHC KCNB1 PCDH19 NEXMIF TSEN34 RTN4IP1 MCOLN1 FIG4 POMT2 ALDH7A1 AHDC1 PRRT2 GNPTAB GLI2 GNPTG ALG13 BLM MPLKIP SLC6A17 KRIT1 HGSNAT CYB5R3 FTCD DHCR7 LAMC3 PAX8 DDX11 SOX3 LAMA2 NAGLU RELN PPP2R5D TSC2 DDC RAD21 NALCN SOS1 NAGA PTCH1 RTTN DECR1 SLC6A8 SIK1 ORC4 COL4A1 KCNC1 KDM5C TBR1 MMACHC CHD8 SDHAF1 HEXA ARCN1 DYRK1A EMC1 ZC4H2 MAT1A SLC52A3 IGF1 HSD17B4 CEP41 MOCS2 EBP ACSL4 SLC2A1 ATP1A3 CDON CSPP1 DARS1 PSPH ROR2 WDR62 KCNA2 PEX12 OPHN1 MICU1 L2HGDH AMPD2 TGIF1 ADGRG1 COLEC11 KCNH1 NR2F1 CEP57 FREM1 TELO2 RNASEH2B CLPB ALG8 KIAA0586 TRAPPC9 DCHS1 GNAI1 ITPR1 FUCA1 ACAD9 PAH GATAD2B CDC6 BOLA3 KCNJ11 CBL MMAB MPI ALDH1A3 TAT ERCC3 TMEM165 SHANK1 COG4 MGAT2 PHF6 KIF1A HADH RXYLT1 ARID1B ST3GAL3 DOCK8 PET100 TECPR2 MRPS22 OTX2 CAMTA1 SCO1 AUTS2 KAT6A FBXL4 RARS2 ORC1 PCNT AARS1 PGAP2 NDUFS4 STRA6 MAF GTF2E2 AMT DNM1 UBA5 BBS1 GLUL HOXA1 SPTAN1 GRIN1 GAMT C12orf57 KRAS PEX1 CASK KMT5B FMN2 DMD PMM2 SLC35A1 ERCC2 STIL HIVEP2 SUMF1 DPAGT1 SLC35C1 COG8 ASXL1 MYT1L SHANK3 DNMT3A CC2D1A THAP1 SNRPB SYNE1 GATM GMNN ARFGEF2 DLG3 MTHFR SLC17A5 MCCC2 SATB2 TCTN2 BRCA1 HSPD1 GABRB3 TERT TMEM216 PGK1 GTF2H5 USP9X DNMT3B MMUT LBR FAT4 DBT KIF5C TMCO1 GALE CPLANE1 TBCK TUBGCP6 ASAH1 ASPM GRIN2B TKT TTC19 CUL4B CYC1 KDM5B TTI2 FOXRED1 LRAT FRMD7 TUBA1A SLC25A15 POLR3B SLX4 PDSS1 ALDH4A1 PYCR2 HRAS EZH2 MFSD8 CEP152 KLHL7 SMARCA4 AP4S1 UBE2A MOCS1 ELOVL4 TUFM TBX1 SYP PARN NDUFS7 SLC6A1 HCFC1 ORC6 SMG9 APTX PEX13 CEP135 MAN2B1 GLI3 TRAPPC11 PTEN SCN3A DCX ERCC8 PRSS12 NUP62 QDPR SLC16A2 PDCD10 SET DYNC2I1 STXBP1 AFF2 KCNQ3 GALC SOX5 ALDH3A2 FOXP2 B9D1 OCRL MTRR PPP2R1A TAF1 TIMM8A GFM1 FAM111A CDK13 UROC1 TRIO GBA2 ZNF711 L1CAM BBS9 MKKS RAF1 KAT6B BBS4 CKAP2L KMT2B PEX2 SMARCB1 DKC1 P4HB ACY1 STAMBP KIFBP SLC12A6 HSD17B10 EHMT1

Column: 41467_2018_8262_MOESM4_ESM.xlsx-Sheet1-prev_symbols
Caption: calling and quality control, we analyzed the exomes of 442 independent ID patients (Tables **1**)  Supplementary Data 1
Genes (217): NUBPL CTC1 SLC52A3 FKTN AFF2 MED17 KAT6B BBS10 GNAS PDSS1 IDS SLC22A5 ERCC6L2 CEP83 DDX3X DHCR24 TBX1 SCO2 HCN1 CCDC22 DNM1 TSEN15 MAGEL2 SOS1 PLK4 RAI1 ST3GAL5 UQCRB DOLK CLN3 EPG5 NDUFAF2 SMARCA4 LONP1 TIMM8A SLC6A3 COG1 TUBB3 CDK5RAP2 MMADHC ORC6 TANGO2 CTNNB1 DKC1 PGAP3 MAN2B1 MAP2K2 DDHD1 RAB39B ORC1 DHCR7 PEX2 LRPPRC PDCD10 PMM2 PEX19 ATP1A3 TMEM67 DDHD2 GLUL SLX4 TBC1D24 ORC4 ADGRG1 PRKD1 PDHA1 SIX3 CUL7 PHOX2B ABCD1 ASAH1 AIMP1 WDPCP ATP7A PCDH19 ASPM CTSD UBA5 GRIK2 FOXP3 ERCC8 ALS2 DMD POMGNT1 CDK13 HPRT1 GRIN2A GJC2 ARL6 TSC2 SMG9 ESCO2 NSUN2 KIF2A GBA2 MAP2K1 AFG3L2 CDC6 GRIN1 THAP1 FOLR1 SCO1 SMO HSPD1 KCNC3 SMC1A OPHN1 CREBBP SHANK2 KANSL1 PGAP2 KDM6A MED13L ASXL3 GNPTAB FLVCR1 HDAC4 TMEM237 SMS MYCN KIF11 NDP KCNJ6 MFSD8 COG5 ZEB2 SYNE1 KIFBP PEX5 EMC1 EBP TCTN2 LAMA2 TRIM37 TRAPPC11 LARGE1 BBS2 CEP41 FIG4 KRIT1 SLC25A19 SMARCA2 CHD8 AP4B1 HADH LINS1 PCNT TUBA8 FRRS1L SIL1 FAR1 CA8 PET100 MPLKIP UNC80 NET1 GPSM2 GLB1 CBL ATP13A2 TSEN34 RERE SLC25A20 RMND1 ERCC2 BCL11A ZNF711 NALCN PDSS2 SCYL1 ALDH7A1 SLC35A2 FREM1 SPG11 NSD1 CASK KMT2A ALG9 SMARCB1 CDKL5 APTX RTEL1 SLC4A5 SC5D TRMT10C WDR45 COA8 TECPR2 ABCB7 ABCD4 ALDH1A3 ERCC6 INPP5E DECR1 BBS12 MICU1 COX6B1 ZBTB20 SLC17A5 NFU1 BCKDHA CHD7 GORAB GRIN2B HGSNAT MKKS KRAS L2HGDH TTI2 CPAP ZFYVE26 LAMA1 TMCO1 TRIM32 TACO1 RARS2 FLVCR2

Column: 41467_2018_8262_MOESM9_ESM.xlsx-Sheet1-gene
Caption: > 0.8, and therefore we would expect 4.2 genes by chance (binomial test p-value 0.04**6**)  Supplementary Data 6
Genes (57): MYBPC2 PTCHD1 OR56A4 ALPG DIP2A SYNPO ZNF721 LAMA1 CRADD TACC2 PRAMEF2 ASAP1 RORA MKI67 TRPM3 NLRP13 ATAD3C FMO1 TMPRSS15 SSH2 NPNT SLC17A2 KLF14 SMG7 MTUS1 ARSA TTN MRPS5 POTEC MAP2 ART1 MAP6 CYP27A1 FRY KLHL31 SHANK2 POLE2 BPNT1 SLFN12 GTPBP4 ZNF732 PSG6 MBTPS1 TMEM14B HGF IFT172 EPS8 THADA INTS1 OBSL1 RNF130 TTC39B ADAM15 HK2 CLTCL1 BIN1 TCOF1

Column: 41467_2018_8262_MOESM8_ESM.xlsx-Sheet1-gene
Caption: of Finnish enriched variants, none of the variants surpassed multiple testing correction (Supplementary Data **5**)  Supplementary Data 5
Genes (374): OR5T3 SPAG1 DUS2 USP4 UBN1 TCF21 TANGO6 FOLH1 C2CD3 IMPDH1 SEC14L4 E2F7 PALD1 OBSCN SLC19A3 STPG4 ANKEF1 MAMDC2 LGI3 CLDN8 ZNF423 CTC1 YTHDF2 CECR2 DTX3L TMC1 SRBD1 RNMT ERMP1 FBXO39 SLC7A14 VTI1B NID2 STX10 EPS8 TNXB ZNF559 SLC43A3 TNIK FTCD ITGAX HMBS SLC17A5 TUBGCP6 LDLRAD4 ENGASE BTBD10 GBP2 NRXN3 COL27A1 CABIN1 IFT56 CSF1R ADAMTS8 LGALS9 FBXO30 ARHGEF18 TNN SSTR2 NEK1 DTD1 IL10RB FANCA HLCS CD248 CCDC136 SF3B3 ADPRHL1 DNAH9 DLG1 HTR1A MIDEAS PCDHB3 ERCC2 RAB11FIP1 NHSL3 SLC12A9 KLF14 CCDC39 LAMA5 MUTYH MINAR1 VPREB3 LOXL2 PYROXD2 ZNF311 CLGN PLOD3 AADAC KCNMA1 CEP83 FNBP1L TNR DMRT1 PSMC2 RFTN2 RSBN1 PLPP3 EPC1 THAP4 ATP5F1B DBN1 PLAU TDRD3 SPN POM121C BBS2 XIRP1 NEU2 BLTP1 IHH HRNR AKAP13 PABPC1L BAIAP2L2 ATP8B3 SBF1 PISD PFKM DCC FRRS1 KIF1A ZNF3 RCBTB1 PDCD2 OR52E6 EZR SMC2 LEPR FER CRYZ EGFL8 USP24 CLSTN1 BOD1L1 MBOAT2 GHSR MMEL1 RNF6 GLT8D1 SOX4 HECW1 NUP98 SCYL1 TMEM174 OAS3 PRKD1 C1orf52 OR1S1 RESF1 CIT CDKL1 ZRANB1 ZNF550 ANKRD50 APPL2 SLC29A1 ARPIN-AP3S2 ZNF202 EXOC6B TBC1D9B BTBD1 GPR12 AMOT IGDCC4 ADAMTS12 RAD54B NTAQ1 TTC24 CSDE1 LETM2 RNF112 TUBD1 VPS13D RIF1 CINP TYSND1 LCORL ARHGAP15 ERP27 CPD CYP2C9 ATP2B4 BMP1 CSNK1A1L HTT UQCC1 COL4A1 MINDY1 MUC16 TAPBPL MYCBP2 KCTD20 THAP9 ABCD4 FOXJ1 NEBL PLK4 SACS GFM1 LEO1 SIRT3 TULP1 TBL2 GFUS CATSPERB SLC5A10 GLIS3 CTBP2 LRRC42 IFRD1 CCDC144A CNKSR3 ZNF222 AVPR1A SYNE2 ZNF875 ABCA13 ZNF529 RYR1 FIG4 EPB41L1 PHLDB2 IL20 UVSSA SLC25A25 MGME1 SNRNP200 ARHGEF40 PGS1 ARMH4 PHF11 ZNF692 JADE2 DCTN1 ADGRF4 GCC2 SYN3 ZIM3 WNT10B CLPTM1L CAPN2 GJC3 FUNDC2 LZTS1 KRT72 PEDS1-UBE2V1 C2CD5 VPS72 ADD2 DCST2 PIK3R4 NMRAL1 RGS18 METTL27 PGBD5 EPS15 ALDOC TRIML2 APOL6 MCPH1 TRPV4 CLDN12 OR6N1 SMC5 TSHR IRAK1 DNAH5 CPB1 GNA14 CARD6 SHPK AKT2 SLC39A6 TCOF1 ASMT C9orf43 CLK1 LY9 XDH NCOA3 SMARCC1 ARHGAP33 ABCC10 CCDC125 MYOC ERCC6L2 NUP205 PGM2 TASOR2 F5 RBCK1 KIF26B OR2T10 HK1 PDX1 HGFAC LRGUK TMPRSS12 LTBP1 OR52N1 ADCY5 PRDM9 AP2B1 TBCE KRTAP4-12 USH2A ELAPOR1 SNAP29 ICAM1 LAMB1 ARMC6 SCAND3 PDLIM5 SCN10A CCPG1 TTN IRS4 ADSL MUC4 PIK3C3 SEMA4B ZNF484 TCF20 TNFSF10 POLQ MAP10 GCN1 FBXO24 WDFY3 COCH PROM1 ZNF611 HECTD4 HKDC1 MMP19 QTGAL SLC5A7 HGF HLTF MAP1B DPYD PTPN14 ANK2 TOB2 BDKRB2 ELP1 C3orf70 TNFRSF10C VCX3A COPS3 FRAS1 FLNB ZNF19 ANKRD26 CNTNAP2 LIG4 ALPK2 PTPRF FBXW10B ST6GALNAC2 DECR1 SPEG UGDH KCTD18 TPCN1 POTEM AGO4 TRIB2 TTC27 PKD1L1 CAPN13 DENR LAMC3

Column: 41467_2018_8262_MOESM5_ESM.xlsx-Sheet1-gene
Caption: After joint genotype calling and quality control, we analyzed the exomes of 44**2**  Supplementary Data 2
Genes (58): ARID1B MAP2K1 SHANK2 GABRB3 NIPBL CHD2 TUBA1A TUBB3 GNB1 CSNK2A1 PIK3R2 DYRK1A SCN1A SOX5 CHRNB2 WAC ZMYND11 KDM5B TRIO GRIN2A BRWD3 KCNQ3 CTCF SRCAP SMARCA4 KCNC1 SNAP29 TBL1XR1 NF1 DLG3 AFF2 DYNC1H1 HDAC4 THAP1 PTCHD1 SMG9 ACTB CHD4 HIVEP2 MEF2C NSD1 EHMT1 SCN2A SLC6A1 ANKRD11 OPHN1 PDE10A GRIN2B POGZ ZBTB18 KAT6B TCF20 SYNGAP1 CTNNB1 SCN8A IDS CDK13 ZEB2
